Paper: PMC6712480
Gene lists read by software from the paper's tables and supplementary files (Rummagene). Names were converted to human gene symbols, whatever the organism studied; row order is not kept.

Column: CAM4-8-4766-s005.docx-0-Unnamed_0
Caption: with a mutation frequency higher than 1% in both MS and TCGA cohort (Table **S1**)  Click here for additional data file
Genes (61): NOTCH1, APC, BRCA2, PIK3CA, ARID1B, LMAN1, DNMT3A, RNF43, TGFBR2, TET2, RBMX, CREBBP, RHOA, ATM, RIMS2, NOTCH2, CHRD, EP300, GLI3, BNC2, PLB1, CIC, KMT2B, CTNNB1, CDH1, SOX9, CTNND1, ARID2, KDM6A, SPTA1, THSD7B, SETBP1, KRAS, TP53, NDRG1, AR, CTNNA2, KMT2C, FBXW7, TNPO1, DCLK1, KMT2D, FRMD4A, ASXL1, PKHD1, MUC6, SMAD4, STAG2, DNAH7, BCORL1, JAK3, HDAC4, VPS13A, SPTB, GNAS, FAT4, PTPRC, BAP1, RPL22, MSH6, ARID1A

Column: CAM4-8-4766-s005.docx-0-Unnamed_4
Caption: with a mutation frequency higher than 1% in both MS and TCGA cohort (Table **S1**)  Click here for additional data file
Genes (61): GRHL2, KIF2B, VIM, TSC1, MET, ERBB3, ATRX, CARD11, FGFR3, CDKN2A, AXIN1, SEC63, MAP2K4, CUL3, CEBPZ, MED12, BCOR, BRAF, EGFR, ERBB2, NCOR1, IWS1, RAD21, LARP4B, KIT, ETV6, PLEKHA6, SMARCA4, NAA25, DDX3X, FLI1, TCF4, VHL, MSH2, IKZF1, CYLD, PTPN23, KIF13A, NF1, MACF1, AKT1, TMPO, BCL2, ELF3, ZBTB20, ACVR2A, ERG, SNRPN, IMPG2, BAX, SETD2, HMBOX1, CPD, SF3B1, PTEN, ABCA10, PPP2R1A, CASP8, FOXC1, ALPK2, FUBP1

Column: CAM4-8-4766-s005.docx-0-Unnamed_8
Caption: with a mutation frequency higher than 1% in both MS and TCGA cohort (Table **S1**)  Click here for additional data file
Genes (61): IDH1, HNF1A, CDK6, SMARCB1, TRIM23, PTPN11, B2M, DNMT1, STAT3, GOT2, TMEM63A, SERPINB8, BARX1, AGO4, SMC1A, MYEOV, PCBP1, CNGA4, NR1H4, FOXL2, TXNRD1, SMAD2, ARFGAP2, THRAP3, BCL10, EYA4, PBRM1, FLT3, CDC73, PPARA, NCOA3, NR2F6, HLA-A, PDGFRB, JAK1, IL2RG, PRRX1, HLA-B, TBL1XR1, MEIS1, H3C2, MEN1, PRKAR1A, IDH2, BCLAF1, RBM28, MAP2K1, MYC, NRAS, PBX1, PGM5, FGFR2, CSF1R, CUL1, MYCN, MYD88, PIK3R1, JAK2, THBS1, TGIF1, PAX6
